Paper: PMC11518992
Source: Rummagene, which extracts columns of genes from supplementary tables. Genes are given as human symbols even where the study used another organism, and not in the table's order.

Column: 41375_2024_2407_MOESM3_ESM.xlsx-9_driver_genes_in_literature-Supplementary_data_9_Driver_genes_in_previous_studies
Genes (586): ABCG1, ABL1, ABL2, ABR, ACIN1, ACTB, ADAMTSL5, ADARB1, ADD3, ADGRG7, ADIPOR2, ADRM1, AEBP2, AFF1, AHCTF1, AKAP13, AKT1, AMPH, ANKRD11, AP2B1, APOLD1, ARGLU1, ARHGAP32, ARHGEF12, ARID1B, ARID2, ARID3A, ARID4B, ARMC2, ARPP21, ASMTL, ASXL1, ASXL2, ATF3, ATF7IP, ATG16L1, ATP10A, ATP2A2, ATP5MG, ATRX, AUTS2, B2M, B3GALNT2, B4GALT5, BACH2, BAG1, BARD1, BCAP31, BCL11B, BCL2, BCL6, BCL9, BCOR, BCR, BICD1, BLNK, BMP2K, BRAF, BRD9, BSN, BTG1, BTLA, BZW1, CACNA1A, CBFA2T2, CBFA2T3, CBL, CCDC12, CCDC178, CCND1, CCND2, CCND3, CD163, CD200, CD40, CD44, CD63, CD74, CDH4, CDK2AP1, CDK6, CDKN1B, CDKN2A, CDKN2B, CEBPA, CEBPB, CEBPD, CEBPE, CEMIP2, CENATAC, CENPC, CEP192, CEP290, CEP350, CFAP61, CHD1, CHID1, CHMP1A, CIITA, CLIC6, CLIP2, CLNK, CLTC, CNOT3, CNTN5, CNTNAP4, CNTRL, COBL, COL5A1, COL9A3, COX7B, CPED1, CPNE7, CPSF6, CREB3L4, CREBBP, CRLF2, CRPPA, CRTC2, CSF1R, CSF3R, CTCF, CTDP1, CUX1, CUX2, CXCR4, CYB5R3, CYFIP2, CYTH1, DACH1, DACH2, DAZAP1, DBX1, DCK, DCPS, DCTN3, DDC, DDX10, DDX17, DDX3X, DDX42, DDX5, DDX6, DEAF1, DENND1A, DENND2A, DGKH, DHX16, DMRTA2, DNAAF11, DNAH12, DNAJB12, DNAJC5, DNAJC5B, DNM2, DNMT3B, DNTT, DOCK10, DOT1L, DSCAM, DUX4, DYRK1A, EBF1, ECE2, EED, EIF4G1, ELF1, ELMO1, ELN, EMP1, EP300, EP400, EPOR, EPS15, ERBB4, ERBIN, ERC1, ERG, ESRRA, ETV6, EWSR1, EXD1, EXOSC3, EXTL1, EYS, EZH2, FAM53B, FANCL, FBRSL1, FBXW7, FEM1C, FGFR1, FGFR3, FIGNL1, FIP1L1, FKBP15, FLI1, FLII, FLT1, FLT3, FOXJ2, FOXP1, FOXR1, FPGS, FREM2, FUS, GATAD2A, GGNBP2, GIGYF2, GNB1, GNG4, GREB1L, GRK2, GRM3, H1-1, H3-3A, HBB, HDAC7, HECTD4, HEXD, HHEX, HIC1, HIPK3, HLA-DRB5, HLF, HMBOX1, HMGB1, HNRNPM, HNRNPUL1, HORMAD2, HOXA10, HOXA9, ID2, IGH, IGK, IKZF1, IKZF2, IKZF3, IL2RB, IL7R, INO80, IP6K1, IQGAP2, IRF1, ITGA7, ITM2B, ITPR1, JAK1, JAK2, JAK3, JMJD1C, KANK1, KATNA1, KCTD5, KDM4C, KDM5C, KDM6A, KIAA1671, KIAA1958, KIF5B, KLF2, KMT2A, KMT2C, KMT2D, KRAS, LCAT, LDLRAD3, LEF1, LGR6, LHFPL3, LRCH1, LSM14A, LYN, LZTR1, MAD1L1, MAN1A1, MAPK8IP3, MAPRE1, MAPT, MATCAP2, MATR3, MBNL1, MBP, MDFIC, MED12, MEF2C, MEF2D, MEGF6, MEGF9, MEIS2, MELK, MGA, MIOS, MKKS, MKNK2, MLLT1, MLLT10, MLLT3, MME, MPRIP, MSH6, MSI2, MYB, MYC, MYDGF, MYH9, MYO18A, MYO18B, MYO19, MZF1, NAT10, NAV1, NAV3, NCAPD2, NCOA5, NCOA6, NCOR1, NCOR2, NEIL1, NEK6, NF1, NFATC1, NFIC, NIPBL, NLRC5, NOL4L, NOTCH1, NR3C1, NR3C2, NRAS, NRIP1, NRP2, NSD2, NTRK3, NUP214, NUTM1, NVL, ORAI1, OSBPL10, OTUD4, OVCH1, P2RX1, P2RY8, PAG1, PAN3, PATL2, PAX5, PBRM1, PBX1, PCGF5, PCM1, PCNT, PCNX1, PCSK5, PDCD6IP, PDGFA, PDGFRA, PDGFRB, PET117, PEX5, PHF6, PHIP, PHLDB1, PHRF1, PICALM, PIK3CD, PIK3R1, PIM3, PITPNA, PIWIL2, PLAA, PLEKHA5, PNPLA7, PNRC1, POFUT2, POLB, PON1, POU2F1, PPFIBP1, PPM1G, PPP1CC, PPP3CC, PPP4R1, PREX1, PRPF8, PRSS50, PSMA4, PSMD7, PTEN, PTGDR, PTK2B, PTPN1, PTPN11, PUM1, PXDN, RAB7A, RAD21, RAD51B, RAF1, RAG1, RAG2, RANBP2, RB1, RBM10, RBM38, RBM39, RBMX, RCBTB2, RCSD1, REPS1, RERG, REXO1, RHOA, RHOXF2, RHOXF2B, RIT2, RNF212, RNGTT, RNLS, RPL10, RPL11, RPL22, RPL5, RPN2, RRP1B, RUNX1, SAE1, SATB1, SBNO2, SEC22B, SEC23B, SEMA6A, SERP2, SESN1, SETD2, SFPQ, SH2B3, SH2D3C, SHE, SHOX, SLC12A6, SLC30A7, SLC31A1, SLC35G5, SLC66A2, SLC7A5, SLFN11, SLX4, SLX4IP, SMARCA2, SMARCA4, SMARCC1, SMC3, SMCHD1, SMG6, SMU1, SND1, SNRNP70, SNRPD2, SNTG2, SNX14, SNX2, SNX29, SOCS7, SPCS3, SPG11, SPI1, SPNS2, SRRM1, SS18, SS18L1, SSBP2, SSPN, ST6GALNAC4, STAG2, STAT5B, STIL, STIM2, STK3, STRN3, STT3B, STYK1, SUZ12, SYCE1, SYNCRIP, SYNRG, TAF15, TAF3, TAL1, TASP1, TBL1X, TBL1XR1, TCF3, TCF4, TCTN3, TEKT1, TERF2, TFAP4, TFG, THADA, THOC7, TM7SF3, TMEM126B, TMEM156, TMEM40, TMPRSS9, TMTC1, TNIP1, TNRC18, TNS3, TOX, TP53, TPGS2, TPR, TRA, TRA2A, TRA2B, TRAF3IP2, TRAF6, TRAP1, TRMO, TSC22D1, TSLP, TSN, TSSC4, TTLL6, TTYH3, TUBGCP6, TVP23A, TYK2, TYMS, U2AF1, UBA2, UBAC2, UBASH3B, UBE2A, UBE2D3, UBE2E1, UBE2I, UBE2N, UBR1, UHRF1, ULK4, URB1, USP25, USP36, USP6NL, USP7, USP8, USP9X, UTRN, VPREB1, VPS9D1, VSIR, WDPCP, WDR37, WDR5, WFDC3, WT1, XBP1, XPO1, XPO5, YPEL5, YWHAE, YWHAG, ZBTB44, ZBTB7A, ZC3HAV1, ZCCHC7, ZDHHC3, ZEB2, ZFAND3, ZFP36L2, ZMIZ1, ZMYM2, ZMYND8, ZNF217, ZNF274, ZNF276, ZNF318, ZNF384, ZNF396, ZNF430, ZNF521, ZNF618, ZPBP

Column: 41375_2024_2407_MOESM3_ESM.xlsx-10_SV_candidate_genes-Supplementary_data_10_A_total_of_221_structural_variant_genes_overlapping_childhood_ALL_driver_genes
Genes (219): ABL2, ADD3, ADIPOR2, AEBP2, AHCTF1, AKAP13, AMPH, APOLD1, ARGLU1, ARID2, ARID4B, ARMC2, ARPP21, ASMTL, ASXL1, ATF7IP, ATP10A, ATP2A2, AUTS2, B2M, B3GALNT2, BACH2, BAG1, BCL9, BICD1, BRD9, BTG1, BTLA, CBL, CCDC12, CCND1, CCND2, CD163, CD200, CD44, CD63, CDK6, CDKN1B, CDKN2A, CDKN2B, CEP290, CEP350, CFAP61, CLIC6, CLIP2, CNTN5, CNTNAP4, COBL, CPED1, CPSF6, CREBBP, CTCF, CUX1, CUX2, CXCR4, DCTN3, DDC, DDX10, DDX3X, DDX6, DNAJB12, DSCAM, DYRK1A, EBF1, EED, ELMO1, ELN, EMP1, EP300, ERG, ESRRA, ETV6, EXD1, EXOSC3, EXTL1, FBXW7, FIGNL1, FLII, FOXJ2, FUS, GNG4, GRM3, HDAC7, HECTD4, HIPK3, HLA-DRB5, HORMAD2, IKZF1, INO80, ITGA7, ITM2B, JAK2, KATNA1, KDM4C, KDM5C, KDM6A, KIAA1671, KMT2A, KMT2D, KRAS, LCAT, LDLRAD3, LEF1, LHFPL3, LRCH1, MAD1L1, MAN1A1, MATCAP2, MBNL1, MDFIC, MEF2C, MELK, MGA, MLLT10, MLLT3, MME, MPRIP, MYB, NAT10, NAV3, NCAPD2, NCOR1, NEIL1, NIPBL, NLRC5, NOL4L, NR3C1, NR3C2, NRIP1, NTRK3, NVL, OTUD4, OVCH1, P2RY8, PAG1, PATL2, PAX5, PBX1, PCSK5, PEX5, PHLDB1, PICALM, PLAA, PLEKHA5, PNRC1, PON1, POU2F1, PPFIBP1, PPP1CC, PRSS50, PSMA4, PSMD7, RAF1, RAG1, RAG2, RB1, RBM10, RCBTB2, RCSD1, REPS1, RERG, RNGTT, RPL11, RPL5, RUNX1, SERP2, SESN1, SETD2, SH2B3, SLC7A5, SLX4IP, SMARCC1, SMU1, SND1, SNX14, SOCS7, SPG11, SPI1, SRRM1, SSPN, STAG2, STT3B, STYK1, SYNCRIP, SYNRG, TBL1XR1, TCF4, TERF2, THOC7, TM7SF3, TMEM126B, TMEM40, TMTC1, TNS3, TOX, TPR, TRAF3IP2, TRAF6, TSC22D1, UBE2D3, UBE2N, UBR1, URB1, USP25, USP6NL, USP8, USP9X, VPREB1, VSIR, WT1, XBP1, ZC3HAV1, ZCCHC7, ZEB2, ZMIZ1, ZMYM2, ZNF384, ZNF521, ZPBP
